Paper: PMC2668741
Gene lists read by software from the paper's tables and supplementary files (Rummagene). Names were converted to human gene symbols, whatever the organism studied; row order is not kept.

Column: v1.xml-Table_3-Target_Information
Genes (56): UBE2W ACTG1 PDS5B WSB1 CUL5 KCTD5 MARK1 GUCA1B RIOK3 ZNF512B COL4A1 NUTF2 CLINT1 TP53INP1 TGFBR3 TFAP2A MGLL SNX5 ADAM9 PDLIM2 APC M6PR RASAL2 COPS7A DAZAP2 KPNA4 UBE2G2 PDCD4 NR4A3 TOM1 HIGD1A PAPOLA MAP3K3 CASP2 NECTIN4 PCBP1 TUSC3 THAP12 GLS CALCA UBE2D3 NFIA MARCKS NCOR2 RAP1B NRIP1 AGAP3 RAD21 FNDC3B MYCBP FOXN3 CDK17 TRIP10 PICALM SPG7 PHC2

Column: v1.xml-Table_4-Symbol
Genes (11): AZIN1 PKD1 PIK3R1 PRDX4 CLEC4E NFIB GABARAP CLEC2D SMAD2 XCL1 TMED2
